Paper: PMC7757804 (part 1 of 2)
Gene lists read by software from the paper's tables and supplementary files (Rummagene). Names were converted to human gene symbols, whatever the organism studied; row order is not kept.

Column: pntd.0008883.s010.xlsx-S9-rare_variants_in_8_families-Gene_refGene
Caption: present in case(s) but absent in control(s) within each family have been listed in **S9 Table**  The rare variants present in case(s) but absent in control(s) within each family are listed.(XLSX)  Click here for additional data file
Genes (1837): AADACL2, ABCA13, ABCA3, ABCA4, ABCB1, ABCB5, ABCC6, ABCC8, ABHD16B, ABHD17A, ABHD4, ABLIM1, ACOT11, ACOT2, ACOX2, ACP3, ACSBG1, ACSL6, ACTN3, ACTR3C, ACY3, ADAM11, ADAM12, ADAM15, ADAM8, ADAMTS15, ADAMTS18, ADAMTS2, ADAMTS7, ADAMTSL4, ADARB2, ADCY7, ADD1, ADGRA2, ADGRE2, ADGRE5, ADGRV1, AFAP1L2, AFF4, AGAP3, AGAP4, AGAP5, AGAP9, AGBL2, AGRN, AHCTF1, AHNAK, AHNAK2, AK7, AKAP12, AKAP14, AKR7A2, ALCAM, ALDH16A1, ALDH1A1, ALDH1B1, ALDH9A1, ALG12, ALOX15, ALPL, AMIGO2, AMOTL1, ANAPC1, ANAPC4, ANK2, ANK3, ANKRD26, ANKRD27, ANKRD30A, ANKRD36, ANKRD36C, ANKRD53, ANKRD55, ANKS1A, ANKS3, ANO5, ANO7, ANTXRL, ANXA11, ANXA3, ANXA7, ANXA8L1, AOX1, AP1G1, AP1G2, AP3B1, AP4E1, AP5B1, APC, APLP1, APOBR, APOL4, ARFGAP3, ARGFX, ARHGAP21, ARHGAP31, ARHGAP33, ARHGAP39, ARHGAP9, ARHGEF12, ARHGEF16, ARHGEF28, ARHGEF37, ARL5A, ARMH1, ARRDC1, ARSD, ARSI, ART5, ASAP3, ASB10, ASB4, ASGR2, ASIC1, ASPM, ASTN1, ASXL3, ATAD3B, ATF7IP2, ATG10, ATG3, ATG9B, ATL2, ATN1, ATP10A, ATP1B3, ATP7B, ATXN1, ATXN3, ATXN7, ATXN7L1, AXIN1, AZIN2, B4GALNT3, BAK1, BAZ1B, BBS9, BCLAF1, BECN2, BFSP1, BGLAP, BICDL2, BIRC6, BLZF1, BMP2K, BMPR2, BMX, BNC1, BOD1L1, BPI, BPIFB6, BRCA1, BRCA2, BRD8, BRD9, BRI3BP, BRINP1, BRIP1, BSPH1, BTBD18, BTBD8, BTD, BTN1A1, BTN2A1, BTNL3, BUD23, C10orf88, C10orf90, C11orf42, C16orf46, C16orf96, C18orf63, C1orf167, C21orf140, C2CD3, C2CD4B, C2orf80, C2orf81, C4BPB, C4orf51, C5orf58, C6, C6orf163, C8B, C9, CA4, CABIN1, CACNA1B, CACNA1E, CACNA1F, CACNA1H, CACNA2D4, CACNG8, CALCOCO2, CAMK1D, CAMKK2, CAMSAP1, CAND2, CANX, CAP1, CAPN1, CAPN12, CARMIL2, CASK, CATSPERQ, CATSPERT, CBLB, CCDC116, CCDC136, CCDC14, CCDC15, CCDC150, CCDC178, CCDC184, CCDC40, CCDC51, CCDC57, CCDC66, CCDC68, CCDC74B, CCDC8, CCDC86, CCNYL1, CCT6B, CD163L1, CD177, CD24, CD320, CD33, CDC20B, CDC42BPB, CDC42BPG, CDCA4, CDCP2, CDH10, CDH15, CDH16, CDHR5, CDK5RAP2, CDKN2A, CDKN2D, CEACAM20, CEBPZ, CELA1, CENPF, CEP126, CEP152, CEP170B, CEP192, CES4A, CFAP144, CFAP46, CFAP61, CFAP65, CFAP99, CFHR3, CFTR, CHAF1A, CHCHD6, CHCT1, CHD7, CHEK2, CHIA, CHPF2, CHRNA3, CHRNA5, CHRNA7, CHTF8, CIAO3, CIMAP2, CIMIP2A, CIMIP2B, CIMIP2C, CIP2A, CIZ1, CKAP2, CLASP2, CLCN4, CLCNKA, CLEC18B, CLEC18C, CLIC6, CLIP3, CLOCK, CLSTN1, CLSTN3, CMC4, CMTM8, CMYA5, CNGA1, CNGA2, CNGB1, CNNM3, CNOT1, CNOT12, CNOT2, CNOT6, CNOT6L, CNR2, CNTN5, CNTN6, CNTNAP3B, COA1, COA6, COBL, COL12A1, COL18A1, COL22A1, COL23A1, COL5A2, COL6A2, COL6A3, COPS7B, COTL1, COX4I1, CPA3, CPLANE1, CPT1C, CPZ, CR1L, CRACD, CRACR2A, CRB1, CREB3L2, CRHR2, CRLF1, CRLF3, CROCC, CRPPA, CRYBG2, CSF1R, CSNK1A1L, CSNK1G1, CST5, CSTF1, CTAGE4, CTAGE6, CTC1, CTNNA3, CTRL, CTSH, CTU2, CUL9, CUZD1, CWC25, CWF19L1, CWF19L2, CXCL17, CXXC4, CYFIP1, CYP21A2, CYP24A1, CYP2A7, CYP2B6, CYP2C9, CYP4F12, CYP4Z1, CYP8B1, D2HGDH, DAB2, DACH1, DACT1, DAG1, DAOA, DAPK2, DBH, DBX2, DCBLD1, DCC, DCDC2C, DCHS2, DCP1B, DCTPP1, DDI2, DDX20, DDX28, DDX49, DEFB125, DEFB132, DENND4B, DENND5A, DEPDC4, DFFB, DGKZ, DHDDS, DHRS9, DHTKD1, DHX34, DHX35, DHX57, DIAPH1, DIDO1, DIPK2B, DIS3L2, DISC1, DIXDC1, DLC1, DLEC1, DLG5, DLGAP1, DMBT1, DMKN, DMRTA2, DMRTB1, DMXL1, DNAAF8, DNAH11, DNAH12, DNAH17, DNAH3, DNAI3, DNAI7, DNAJB8, DNAJC28, DNM1L, DNMBP, DOCK1, DOCK7, DOCK8, DOCK9, DOK2, DOK7, DOP1B, DPEP3, DPYSL2, DQX1, DRC3, DRD4, DSC1, DSC3, DST, DTX2, DTX3L, DUOX2, DUOXA1, DYNC2I2, E2F4, ECD, ECE2, ECPAS, EFCAB5, EFHD2, EFNA5, EGFL6, EGR4, EHBP1L1, EIF2AK4, ELK1, ELOVL7, ELP5, EMILIN3, EML6, ENAH, ENPEP, ENPP2, ENTPD6, ENTPD7, EP400, EPCAM, EPHA10, EPHA2, EPHB4, EPN2, EPPK1, EPS8, EPSTI1, EPYC, ERAP2, ERGIC3, ERLEC1, ERVV-1, ESAM, ESR1, ESRRA, ESRRB, ESX1, ETAA1, EVA1B, EVC, EVI5, EVPL, EXO1, EXOC3L4, EXOG, EYS, EZHIP, EZR, F12, F2RL3, F5, FAAP100, FAAP20, FADS6, FAHD1, FAM110C, FAM117A, FAM153A, FAM161A, FAM185A, FAM76B, FAM81B, FAM86B1, FANCA, FANCD2, FANCM, FARP2, FARSA, FASTKD2, FAT1, FAT2, FAT3, FAT4, FBLN1, FBRS, FBRSL1, FBXO30, FBXO34, FBXO39, FBXO47, FBXW10, FCGBP, FCHSD1, FCN1, FCRLB, FCSK, FDFT1, FDXR, FFAR3, FGFBP1, FGFR3, FIBIN, FIRRM, FKBP5, FLG, FLG2, FLNA, FLNB, FLT1, FMN1, FMN2, FNDC3B, FOCAD, FOLR3, FOXC1, FOXC2, FOXD1, FOXD4L5, FOXL1, FOXN1, FOXS1, FREM1, FREM2, FRG1, FRMD8, FRMPD2, FRY, FRYL, FSCB, FSIP2, FUT2, FUT4, FZD10, GAA, GABRD, GALNT11, GALNT12, GAS7, GBGT1, GCC2, GDPD4, GEM, GGCX, GJA3, GJD4, GKN1, GKN2, GLB1, GLB1L2, GLIS3, GLMN, GLT6D1, GMPR, GNA12, GOLGA2, GOLGA6B, GOLGA6L10, GOLGA6L2, GOLGA6L6, GOLGA8A, GOLGA8B, GOLGA8H, GOLGA8K, GOLGA8N, GOLGA8O, GOLGA8R, GP1BA, GP5, GP6, GPC1, GPR142, GPR156, GPR162, GPR179, GPR6, GPR75, GPRC5B, GPRIN1, GPRIN2, GPX2, GRB10, GRID2IP, GRIFIN, GRIK5, GRIP2, GRK4, GRXCR2, GSDMA, GSE1, GSG1L2, GSPT1, GSR, GTF3C5, GUCA2B, GUCY2F, H1-0, H1-2, H2BW2, H3-4, H6PD, HACL2, HADHA, HAGH, HAT1, HAUS5, HBG1, HBP1, HCAR1, HCAR3, HCFC2, HCN3, HCRTR1, HDAC4, HEATR1, HEATR5A, HEATR6, HEATR9, HECW1, HELQ, HELZ2, HEMK2, HEPH, HERC2, HEXIM1, HFM1, HGF, HIF1A, HIPK1, HIPK4, HIVEP1, HK3, HLA-B, HLA-DQB1, HLA-DRB5, HMCN2, HMGB4, HMOX1, HMX2, HOMEZ, HOOK1, HOXA9, HOXB13, HOXD9, HPR, HPS5, HRC, HRCT1, HRH4, HRNR, HS1BP3, HSF1, HSPBP1, HSPD1, HSPG2, HTR3E, HYOU1, IBA57, IDE, IFNA10, IFNA17, IFNB1, IFNGR1, IFT88, IFTAP, IGSF10, IL22RA1, IL2RB, IL32, IMMT, INO80D, INPP5J, INSIG1, INTS1, INTS15, IQGAP2, IRAG1, IRGC, IRS4, IST1, ITGA1, ITGAE, ITIH3, ITPKA, ITSN2, JADE2, JAG1, JAKMIP1, JAKMIP2, JPH1, JPH3, KANK4, KAT2A, KATNIP, KCNAB3, KCNMA1, KCNN3, KCNQ4, KCP, KCTD1, KHNYN, KIAA0040, KIAA0586, KIAA1210, KIAA1217, KIAA1549, KIF17, KIF18B, KIF19, KIF1A, KIF1B, KIF1C, KIF24, KIF25, KIF26B, KIF3C, KIF5C, KIF7, KIR3DL1, KIRREL2, KLB, KLF17, KLHDC4, KLHL20, KLHL24, KLHL28, KLHL33, KLHL35, KLHL36, KLHL40, KLHL8, KLRC3, KMT2C, KMT5B, KNDC1, KNTC1, KRABD3, KRCC1, KRT10, KRT15, KRT19, KRT2, KRT24, KRT3, KRT34, KRT36, KRT39, KRT6B, KRT72, KRT75, KRT76, KRT78, KRTAP1-1, KRTAP1-3, KRTAP10-1, KRTAP10-2, KRTAP10-6, KRTAP19-7, KRTAP2-2, KRTAP2-3, KRTAP26-1, KRTAP4-6, KRTAP5-1, KRTAP5-2, KRTAP5-5, KRTAP9-2, KRTAP9-6, KYAT3, L2HGDH, LAGE3, LAIR2, LAMA2, LAMA5, LAMB3, LAMC2, LARP7, LARS1, LAT, LATS2, LCA5, LCE1F, LCE3A, LCE3E, LCE4A, LCN1, LCOR, LDLRAD1, LDLRAD3, LEPROTL1, LGALS9C, LGMN, LHX3, LIG1, LILRA1, LIMK1, LINGO1, LINS1, LIX1L, LMO7, LONP1, LOX, LPA, LPIN2, LPL, LPO, LRCH3, LRFN3, LRFN5, LRGUK, LRIG1, LRIG2, LRIT2, LRP10, LRRC37A3, LRRC37B, LRRC40, LRRC52, LRRC74B, LRRN3, LRWD1, LSP1, LSR, LTBP4, LYST, LYZL4, MACC1, MADCAM1, MAGEA4, MAGEC1, MAGEC3, MAGEL2, MAL, MAMDC4, MAML3, MAN1B1, MAP1A, MAP2K3, MAP3K1, MAP3K13, MAP3K4, MAP3K9, MAPDA, MARF1, MARVELD2, MASP1, MAST2, MAVS, MB21D2, MBD2, MC1R, MCAM, MCM10, MCM3AP, MDFIC, MEAK7, MECOM, MED1, MEF2A, MEFV, MEGF11, MEGF6, MEGF9, MEOX2, METRN, METTL13, METTL25, METTL9, MEX3C, MFSD12, MFSD8, MIA2, MICAL1, MICAL2, MICAL3, MIGA2, MIPOL1, MIS18BP1, MKI67, MLIP, MLLT3, MLNR, MMEL1, MMUT, MOCS1, MPEG1, MPL, MPND, MPZL2, MRGPRX1, MRO, MROH2A, MROH5, MRPL23, MRPL38, MRPS5, MS4A6A, MSH2, MSH3, MST1, MTA3, MTCL1, MTERF4, MTFR2, MTHFD1L, MTMR10, MTNR1A, MTSS1, MUC12, MUC16, MUC19, MUC2, MUC20, MUC3A, MUC4, MUC5AC, MUC5B, MUC6, MYBBP1A, MYH10, MYH6, MYH8, MYL6B, MYO10, MYO15A, MYO16, MYO18B, MYO1F, MYO1G, MYO5A, MYO7B, MYO9A, MYOF, MYOM2, MYOM3, MYPOP, NAA60, NACA, NACAD, NACC1, NADK, NAGA, NALF1, NAPB, NBPF1, NBPF10, NBPF12, NBPF14, NBPF15, NBPF3, NBPF6, NBPF9, NCBP1, NCF1, NCF2, NCOA3, NCOR1, NCOR2, NDRG2, NDST3, NDUFS1, NEB, NECTIN1, NEK10, NEK3, NEK9, NEMF, NES, NFATC1, NFATC4, NFE2L1, NFE2L3, NFXL1, NHERF4, NHS, NIPSNAP3A, NIT1, NKAIN3, NKAIN4, NKPD1, NLN, NLRC5, NLRP1, NLRP11, NLRP7, NLRX1, NMB, NME4, NNT, NOC4L, NOMO1, NOTCH1, NOX1, NOX5, NPEPL1, NPHP3, NPHS1, NPIPB11, NPIPB15, NPIPB4, NR0B1, NR1D1, NRAP, NRDC, NRG2, NRIP1, NRN1L, NSMAF, NSMCE1, NSUN6, NT5C1A, NTHL1, NUB1, NUBP2, NUCB1, NUDT16, NUMA1, NUP153, NUP210L, NUP214, NUTM2A, NUTM2B, NUTM2F, NUTM2G, NWD2, NYAP1, OASL, OBP2A, OBSCN, OCA2, ODAD1, ODR4, OGDHL, OGFOD3, OPCML, OPN1SW, OR10G4, OR10H5, OR10Q1, OR10W1, OR11G2, OR11H1, OR11H12, OR13C5, OR13D1, OR13H1, OR1L6, OR2A2, OR2L13, OR2L2, OR2M5, OR2T12, OR2T27, OR2T29, OR2T3, OR2T33, OR2T34, OR2T35, OR2T4, OR2T5, OR2T6, OR2T8, OR4C3, OR4C45, OR4C46, OR4D1, OR4D5, OR4F17, OR4L1, OR4M1, OR4M2, OR4N2, OR51A2, OR51E1, OR51E2, OR51G2, OR52E8, OR52N4, OR52R1, OR5B12, OR6M1, OR6Q1, OR6S1, OR8B12, OR8B2, OR8B8, OR9Q1, ORM2, OSBPL1A, OSBPL5, OTOA, OTOF, OVGP1, OVOL3, OXCT2, P2RX2, P3H2, PABPC1, PABPC3, PACSIN1, PADI2, PAEP, PALS1, PAPPA2, PARD3, PARN, PARP3, PARP4, PARVG, PASK, PBX3, PCDH11Y, PCDH12, PCDH19, PCDH7, PCDHA10, PCDHA12, PCDHA2, PCDHA3, PCDHA7, PCDHAC1, PCDHB10, PCDHB12, PCDHB2, PCDHB3, PCDHB4, PCDHB9, PCDHGA10, PCDHGA11, PCDHGA12, PCDHGB1, PCDHGB6, PCDHGB7, PCMTD2, PCNT, PCSK6, PCYT1A, PDC, PDCD2L, PDCD6IP, PDCL3, PDE4DIP, PDE6B, PDHA2, PDILT, PDK1, PDLIM4, PDPR, PDZK1, PER2, PER3, PERM1, PGLYRP1, PGLYRP4, PGPEP1, PHF12, PHF3, PHKG1, PHLDB1, PHLPP1, PHRF1, PI15, PI16, PIAS3, PIEZO1, PIGZ, PIK3R2, PITPNM3, PIWIL2, PJA2, PKD1, PKD1L1, PKHD1, PLA2G4C, PLA2G4E, PLA2G4F, PLA2G7, PLB1, PLBD1, PLCG2, PLCH2, PLD3, PLEC, PLEKHA4, PLEKHF2, PLEKHG5, PLEKHG6, PLEKHM3, PLET1, PLG, PLIN4, PLK3, PLXNB1, PMFBP1, PMPCA, PMS2, PNMA8A, PODN, PODXL, POLD1, POLE, POLG, POLG2, POLM, POLR2J3, POLR3A, POLRMT, POM121, POM121C, POR, POTEC, POTEF, POTEG, POTEH, POTEJ, POU3F2, POU4F1, POU4F2, PPARGC1A, PPARGC1B, PPEF2, PPL, PPM1G, PPP1R26, PPP1R3A, PPP1R3G, PPP1R9A, PPP2R3A, PRAG1, PRAM1, PRAMEF1, PRAMEF4, PRB1, PRB4, PRCP, PRDM1, PRDM16, PRDM2, PRDX2, PRDX5, PRG4, PRICKLE3, PRIM2, PRKDC, PRKG1, PRMT7, PROSER1, PRP4K, PRR21, PRRC2B, PRSS21, PRSS3, PRSS50, PRSS55, PRUNE2, PSG9, PSMB10, PSMB11, PSMD9, PSPH, PSTPIP1, PTF1A, PTGDR, PTMA, PTP4A3, PTPRF, PTPRO, PTPRS, PTX3, PVR, QRICH2, QTGAL, RAB38, RAB3GAP1, RAB44, RABEP2, RAD9A, RALGAPA2, RALY, RAPGEF4, RAPH1, RASSF8, RBBP6, RBM15, RBM7, RBMXL1, RBP3, RC3H2, RDH11, RECQL4, REG3A, REM1, REM2, RESF1, RETSAT, REXO1, RGPD3, RGPD4, RGS12, RGSL1, RHCG, RHPN1, RIC1, RICTOR, RIMBP3, RIMS1, RIN3, RIPK2, RLF, RNF123, RNF150, RNF17, RNF180, RNF187, RNF212, RNF213, RNFT1, RNFT2, ROBO1, ROBO3, ROGDI, ROPN1B, RP1L1, RPL23A, RPL8, RPS24, RREB1, RRP36, RSF1, RTEL1, RTN1, RUBCNL, RUSC1, RUSC2, RUSF1, RWDD3, RWDD4, RYR1, RYR2, S100PBP, S1PR4, SAA1, SAGE1, SALL4, SAMD15, SAMD9, SAMSN1, SARM1, SATB1, SAXO1, SAXO2, SBNO2, SCAF1, SCAMP5, SCARF2, SCGB2A2, SCMH1, SCML4, SCN10A, SCN7A, SCRIB, SCUBE2, SDHA, SDHB, SEC24D, SECISBP2L, SELENOH, SELENOO, SEMA4G, SEMA6A, SERINC3, SERPINB13, SERPINB2, SERPINB7, SETD3, SETX, SFMBT1, SFPQ, SFXN1, SGO1, SGO2, SGSM1, SGSM2, SH3D19, SH3TC1, SHARPIN, SHC2, SHC4, SHLD2, SHOC1, SHROOM1, SHROOM4, SIGLEC1, SIGLEC10, SIGLEC11, SIGLEC6, SIK2, SIPA1, SIRPB1, SIRPG, SKA3, SKIC3, SLA2, SLAIN1, SLAMF8, SLC10A4, SLC12A7, SLC12A9, SLC14A2, SLC16A10, SLC16A13, SLC16A6, SLC17A5, SLC1A7, SLC22A13, SLC22A15, SLC22A31, SLC24A1, SLC29A3, SLC2A13, SLC2A4, SLC30A8, SLC35E2B, SLC35F2, SLC35G5, SLC36A2, SLC36A4, SLC38A6, SLC39A2, SLC39A8, SLC3A2, SLC43A1, SLC4A1, SLC4A3, SLC4A5, SLC5A2, SLC66A2, SLC6A13, SLC7A4, SLC9A3, SLC9A6, SLC9B1, SLC9C1, SLFN11, SLFN13, SLIT1, SLIT3, SLU7, SMAGP, SMARCA4, SMCR8, SMG1, SMG7, SMG9, SMIM13, SMPDL3B, SMYD3, SNAPC4, SNTN, SNW1, SNX13, SNX25, SOBP, SOD2, SOX13, SOX8, SP110, SPAG17, SPAG5, SPAG6, SPATA20, SPATA22, SPATA31A1, SPATA31C2, SPATA31D1, SPATA31F1, SPATS2, SPC24, SPDYE5, SPEF2, SPEM2, SPHKAP, SPN, SPNS3, SPOCD1, SPPL2A, SPPL2B, SPRTN, SPTA1, SPTB, SPTBN5, SRPX, SRRM2, SRRM3, SRSF12, SSBP1, SSBP4, SSC4D, SSH2, SSTR1, STAC2, STEAP1B, STRBP, STRC, STYK1, SUCO, SUGCT, SUN1, SUPT20H, SUSD2, SVIL, SYAP1, SYBU, SYCP2L, SYK, SYN2, SYNE1, SYNE3, SYNPO, SYTL1, SYTL3, SZT2, TAAR9, TACC2, TACC3, TAF15, TAF4B, TANGO6, TAOK2, TARP, TARS1, TAS1R1, TAS1R3, TAS2R19, TAS2R20, TAS2R30, TAS2R31, TAS2R43, TAS2R46, TAS2R7, TBC1D1, TBC1D16, TBC1D2, TBC1D28, TBC1D3B, TBC1D9, TBP, TBXAS1, TCAF2, TCEAL4, TCFL5, TCHH, TCIRG1, TCN1, TCN2, TCP11, TEKT1, TELO2, TESMIN, TESPA1, TET3, TEX15, TFEB, TFR2, TGFBI, TGM6, THAP4, THBS1, THNSL2, THOC2, THRAP3, THSD7B, TIAM1, TICRR, TIMELESS, TIMM44, TIMMDC1, TJP1, TLR1, TLR6, TM9SF4, TMC2, TMC3, TMED1, TMEFF1, TMEM109, TMEM120A, TMEM121B, TMEM130, TMEM132C, TMEM178A, TMEM247, TMEM270, TMEM278, TMEM43, TMEM45B, TMEM47, TMEM52B, TMEM63A, TMEM74, TMEM80, TMIE, TMT1A, TMTC3, TMUB2, TNFRSF1B, TNFSF13B, TNK2, TNNI3K, TNRC18, TNS2, TOGARAM1, TOP2B, TOR1AIP1, TOR1AIP2, TPBGL, TPRN, TPSAB1, TPSB2, TPSD1, TPTE2, TRAT1, TRDN, TRIB3, TRIM50, TRIM51, TRIM56, TRIM64B, TRIM65, TRIM66, TRIML1, TRIOBP, TRIP11, TRIP6, TRMT2A, TRMT5, TRPM4, TRPS1, TSEN54, TSGA10IP, TSHZ2, TSPEAR, TSPYL4, TSR1, TTBK2, TTC14, TTC5, TTC6, TTC7A, TTK, TTLL10, TTN, TUB, TUBA3D, TUBA3E, TUBAL3, TULP4, TYR, UBA1, UBA5, UBAP2L, UBQLN3, UBXN11, UCHL1, UCKL1, ULK2, UMODL1, UNC13B, UNC45B, UNC80, UNK, URB1, URB2, URI1, USE1, USF1, USP1, USP13, USP17L10, USP17L15, USP17L7, USP32, USP36, USP40, USP42, USP50, USP6, USP9X, UTP14C, UVSSA, VCAN, VCX3B, VILL, VIM, VIPR1, VPS11, VPS13A, VPS54, VRK2, VSIG10, VSIG4, VWA3B, VWA5B1, VWF, WAC, WAS, WBP11, WDFY3, WDR27, WDR87, WDR90, WDR97, WFDC11, WFS1, WHRN, WWC1, XIRP1, XPO5, XRRA1, YBEY, YEATS2, YJU2B, YY1AP1, ZBBX, ZBTB11, ZBTB18, ZBTB32, ZBTB4, ZC2HC1C, ZC3H11D, ZC3H18, ZC3H4, ZCCHC4, ZDBF2, ZDHHC11, ZFHX2, ZFHX4, ZFP36L2, ZFPM2, ZFR2, ZGPAT, ZIM2, ZKSCAN2, ZMYM5, ZNF107, ZNF124, ZNF155, ZNF17, ZNF208, ZNF215, ZNF222, ZNF226, ZNF229, ZNF233, ZNF239, ZNF268, ZNF280C, ZNF282, ZNF292, ZNF302, ZNF318, ZNF333, ZNF334, ZNF335, ZNF33A, ZNF346, ZNF35, ZNF37A, ZNF382, ZNF408, ZNF415, ZNF420, ZNF443, ZNF45, ZNF469, ZNF497, ZNF511, ZNF518B, ZNF530, ZNF544, ZNF559, ZNF561, ZNF565, ZNF574, ZNF579, ZNF587, ZNF596, ZNF598, ZNF616, ZNF618, ZNF638, ZNF641, ZNF676, ZNF705G, ZNF717, ZNF761, ZNF799, ZNF814, ZNF816, ZNF83, ZNF880, ZNFX1, ZSCAN10, ZSCAN16, ZSCAN29, ZSWIM2, ZSWIM5, ZWINT, ZXDA, ZZEF1

Column: pntd.0008883.s010.xlsx-S9-rare_variants_in_8_families-Gene_ensGene
Genes (1786): AADACL2, ABCA13, ABCA3, ABCA4, ABCB1, ABCB5, ABCC6, ABCC8, ABHD16B, ABHD17A, ABHD4, ABLIM1, ACOT11, ACOT2, ACOX2, ACP3, ACSBG1, ACSL6, ACTN3, ACTR3C, ACY3, ADAM11, ADAM12, ADAM15, ADAM8, ADAMTS15, ADAMTS18, ADAMTS2, ADAMTS7, ADAMTSL4, ADARB2, ADCY7, ADD1, ADGRA2, ADGRE2, ADGRE5, ADGRV1, AFAP1L2, AFF4, AGAP3, AGAP4, AGAP5, AGBL2, AGRN, AHCTF1, AHNAK, AHNAK2, AK7, AKAP12, AKAP14, AKR7A2, ALCAM, ALDH16A1, ALDH1A1, ALDH1B1, ALDH9A1, ALG12, ALOX15, ALPL, AMIGO2, AMOTL1, ANAPC1, ANAPC4, ANK2, ANK3, ANKRD26, ANKRD27, ANKRD30A, ANKRD36, ANKRD36C, ANKRD53, ANKRD55, ANKS1A, ANKS3, ANO5, ANO7, ANXA11, ANXA3, ANXA7, AOX1, AP1G1, AP1G2, AP3B1, AP4E1, AP5B1, APC, APLP1, APOBR, APOL4, ARFGAP3, ARGFX, ARHGAP21, ARHGAP31, ARHGAP33, ARHGAP39, ARHGAP9, ARHGEF12, ARHGEF16, ARHGEF28, ARHGEF37, ARL5A, ARMH1, ARRDC1, ARSD, ARSI, ART5, ASAP3, ASB10, ASB4, ASGR2, ASIC1, ASPM, ASTN1, ASXL3, ATAD3B, ATF7IP2, ATG10, ATG3, ATG9B, ATL2, ATN1, ATP10A, ATP1B3, ATP7B, ATXN1, ATXN3, ATXN7, ATXN7L1, AXIN1, AZIN2, B4GALNT3, BAK1, BAZ1B, BBS9, BCLAF1, BECN2, BFSP1, BGLAP, BICDL2, BIRC6, BLZF1, BMP2K, BMPR2, BMX, BNC1, BOD1L1, BPI, BPIFB6, BRCA1, BRCA2, BRD8, BRD9, BRI3BP, BRINP1, BRIP1, BSPH1, BTBD18, BTD, BTN1A1, BTN2A1, BTNL3, BUD23, C10orf88, C10orf90, C11orf42, C16orf46, C16orf96, C18orf63, C1orf167, C21orf140, C2CD3, C2CD4B, C2orf80, C4BPB, C4orf51, C5orf58, C6, C6orf163, C8B, C9, CA4, CABIN1, CACNA1B, CACNA1E, CACNA1F, CACNA1H, CACNA2D4, CACNG8, CALCOCO2, CAMK1D, CAMKK2, CAMSAP1, CAND2, CANX, CAP1, CAPN1, CAPN12, CARMIL2, CASK, CATSPERT, CBLB, CCDC116, CCDC136, CCDC14, CCDC15, CCDC150, CCDC178, CCDC184, CCDC40, CCDC51, CCDC57, CCDC66, CCDC68, CCDC74B, CCDC8, CCDC86, CCNYL1, CCT6B, CD163L1, CD177, CD320, CD33, CDC20B, CDC42BPB, CDC42BPG, CDCA4, CDCP2, CDH10, CDH15, CDH16, CDHR5, CDK11A, CDK5RAP2, CDKN2A, CDKN2D, CEBPZ, CELA1, CENPF, CEP126, CEP152, CEP170B, CEP192, CES4A, CFAP46, CFAP61, CFAP65, CFHR3, CFTR, CHAF1A, CHCHD6, CHCT1, CHD7, CHEK2, CHIA, CHPF2, CHRNA3, CHRNA5, CHRNA7, CHTF8, CIAO3, CIMAP2, CIMIP2A, CIMIP2C, CIP2A, CIZ1, CKAP2, CLASP2, CLCN4, CLCNKA, CLEC18B, CLEC18C, CLIC6, CLIP3, CLOCK, CLSTN1, CLSTN3, CMC4, CMTM8, CMYA5, CNGA1, CNGA2, CNGB1, CNNM3, CNOT1, CNOT12, CNOT2, CNOT6, CNOT6L, CNR2, CNTN5, CNTN6, CNTNAP3B, COA1, COA6, COBL, COL12A1, COL18A1, COL22A1, COL23A1, COL5A2, COL6A2, COL6A3, COPS7B, COTL1, COX4I1, CPA3, CPLANE1, CPT1C, CPZ, CR1L, CRACD, CRACR2A, CRB1, CREB3L2, CRHR2, CRLF1, CRLF3, CROCC, CRPPA, CRYBG2, CSF1R, CSNK1A1L, CST5, CSTF1, CTAGE6, CTC1, CTNNA3, CTRL, CTSH, CTU2, CUL9, CUZD1, CWF19L1, CWF19L2, CXCL17, CXXC4, CYP21A2, CYP24A1, CYP2A7, CYP2B6, CYP2C9, CYP4F12, CYP4Z1, CYP8B1, D2HGDH, DAB2, DACT1, DAG1, DAOA, DAPK2, DBH, DBX2, DCBLD1, DCC, DCDC2C, DCHS2, DCP1B, DCTPP1, DDI2, DDX20, DDX28, DDX49, DEFB105B, DEFB125, DEFB132, DENND4B, DENND5A, DEPDC4, DFFB, DGKZ, DHDDS, DHRS9, DHTKD1, DHX34, DHX35, DHX57, DIAPH1, DIDO1, DIPK2B, DIS3L2, DISC1, DIXDC1, DLC1, DLEC1, DLG5, DLGAP1, DMBT1, DMKN, DMRTA2, DMRTB1, DMXL1, DNAAF8, DNAH11, DNAH12, DNAH17, DNAH3, DNAI3, DNAI7, DNAJB8, DNAJC28, DNM1L, DNMBP, DOCK1, DOCK7, DOCK8, DOCK9, DOK2, DOK7, DOP1B, DPEP3, DPYSL2, DQX1, DRC3, DRD4, DSC1, DSC3, DST, DTX2, DTX3L, DUOX2, DUOXA1, DYNC2I2, E2F4, ECD, ECE2, ECPAS, EFCAB5, EFHD2, EFNA5, EGFL6, EGR4, EHBP1L1, EIF2AK4, ELK1, ELOVL7, ELP5, EMILIN3, EML6, ENAH, ENPEP, ENPP2, ENTPD6, ENTPD7, EP400, EPCAM, EPHA10, EPHA2, EPHB4, EPN2, EPS8, EPSTI1, EPYC, ERAP2, ERGIC3, ERLEC1, ERVV-1, ESAM, ESR1, ESRRA, ESRRB, ESX1, ETAA1, EVA1B, EVC, EVI5, EVPL, EXO1, EXOC3L4, EXOG, EYS, EZHIP, EZR, F12, F2RL3, F5, FAAP100, FAAP20, FADS6, FAHD1, FAM110C, FAM117A, FAM153A, FAM161A, FAM185A, FAM76B, FAM81B, FAM86B1, FANCA, FANCD2, FANCM, FARP2, FARSA, FASTKD2, FAT1, FAT2, FAT3, FAT4, FBLN1, FBRS, FBRSL1, FBXO30, FBXO34, FBXO39, FBXO47, FBXW10, FCHSD1, FCN1, FCRLB, FCSK, FDFT1, FDXR, FFAR3, FGFBP1, FGFR3, FIBIN, FIRRM, FKBP5, FLG, FLG2, FLNA, FLNB, FLT1, FMN1, FMN2, FNDC3B, FOCAD, FOLR3, FOXC1, FOXC2, FOXD1, FOXD4L5, FOXL1, FOXN1, FOXS1, FREM1, FREM2, FRG1, FRMD8, FRMPD2, FRY, FRYL, FSCB, FSIP2, FUT2, FUT4, FZD10, GAA, GABRD, GALNT11, GALNT12, GAS7, GBGT1, GCC2, GDPD4, GEM, GGCX, GJA3, GJD4, GKN1, GKN2, GLB1, GLB1L2, GLIS3, GLMN, GLT6D1, GMPR, GNA12, GOLGA2, GOLGA6B, GOLGA6L2, GOLGA8A, GOLGA8B, GOLGA8H, GOLGA8K, GOLGA8N, GOLGA8O, GOLGA8R, GP1BA, GP5, GP6, GPC1, GPR142, GPR156, GPR162, GPR6, GPR75, GPRC5B, GPRIN1, GPRIN2, GPX2, GRB10, GRID2IP, GRIK5, GRIP2, GRK4, GRXCR2, GSDMA, GSE1, GSG1L2, GSPT1, GSR, GTF3C5, GUCA2B, GUCY2F, H1-0, H1-2, H2BW2, H3-4, H6PD, HACL2, HADHA, HAGH, HAT1, HAUS5, HBG1, HBP1, HCAR1, HCAR3, HCFC2, HCN3, HCRTR1, HDAC4, HEATR1, HEATR5A, HEATR6, HECW1, HELQ, HELZ2, HEMK2, HEPH, HERC2, HEXIM1, HFM1, HGF, HIF1A, HIPK1, HIPK4, HIVEP1, HK3, HLA-B, HLA-DQB1, HLA-DRB5, HMCN2, HMGB4, HMOX1, HMX2, HNRNPCL1, HOOK1, HOXA9, HOXB13, HOXD9, HPR, HPS5, HRC, HRCT1, HRH4, HRNR, HS1BP3, HSF1, HSPBP1, HSPD1, HSPG2, HTR3E, HYOU1, IBA57, IDE, IFNA10, IFNA17, IFNB1, IFNGR1, IFT88, IFTAP, IGSF10, IL22RA1, IL2RB, IL32, IMMT, INO80D, INPP5J, INSIG1, INTS1, INTS15, IQGAP2, IRAG1, IRGC, IRS4, IST1, ITGA1, ITGAE, ITIH3, ITPKA, ITSN2, JADE2, JAG1, JAKMIP1, JAKMIP2, JPH1, JPH3, KANK4, KAT2A, KATNIP, KCNAB3, KCNJ12, KCNMA1, KCNN3, KCNQ4, KCP, KCTD1, KHNYN, KIAA0040, KIAA0586, KIAA1210, KIAA1217, KIAA1549, KIF17, KIF18B, KIF19, KIF1A, KIF1B, KIF1C, KIF24, KIF25, KIF26B, KIF3C, KIF5C, KIF7, KIR3DL1, KIRREL2, KLB, KLF17, KLHDC4, KLHL20, KLHL24, KLHL28, KLHL33, KLHL35, KLHL36, KLHL40, KLHL8, KLRC3, KMT2C, KMT5B, KNDC1, KNTC1, KRABD3, KRCC1, KRT10, KRT15, KRT19, KRT2, KRT24, KRT3, KRT34, KRT36, KRT39, KRT6B, KRT72, KRT75, KRT76, KRT78, KRTAP1-1, KRTAP1-3, KRTAP10-1, KRTAP10-2, KRTAP10-6, KRTAP19-7, KRTAP2-2, KRTAP2-3, KRTAP26-1, KRTAP4-6, KRTAP5-1, KRTAP5-2, KRTAP5-5, KRTAP9-2, KRTAP9-6, KYAT3, L2HGDH, LAGE3, LAIR2, LAMA2, LAMA5, LAMB3, LAMC2, LARP7, LARS1, LAT, LATS2, LCA5, LCE1F, LCE3A, LCE3E, LCE4A, LCN1, LCOR, LDLRAD1, LDLRAD3, LEPROTL1, LGALS9C, LGMN, LHX3, LIG1, LILRA1, LILRA6, LIMK1, LINGO1, LINS1, LMO7, LONP1, LOX, LPA, LPIN2, LPL, LPO, LRCH3, LRFN3, LRFN5, LRGUK, LRIG1, LRIG2, LRIT2, LRP10, LRRC37A3, LRRC37B, LRRC40, LRRC52, LRRC74B, LRRN3, LRWD1, LSP1, LSR, LTBP4, LYST, LYZL4, MACC1, MADCAM1, MAGEA4, MAGEC1, MAGEC3, MAGEL2, MAL, MAMDC4, MAML3, MAN1B1, MAP1A, MAP2K3, MAP3K1, MAP3K13, MAP3K4, MAP3K9, MAPDA, MARF1, MARVELD2, MASP1, MAST2, MAVS, MB21D2, MBD2, MCAM, MCM10, MCM3AP, MDFIC, MEAK7, MECOM, MED1, MEF2A, MEFV, MEGF11, MEGF6, MEGF9, MEOX2, METRN, METTL13, METTL25, METTL9, MEX3C, MFSD12, MFSD8, MICAL1, MICAL3, MIGA2, MIPOL1, MIS18BP1, MKI67, MLIP, MLLT3, MLNR, MMEL1, MMUT, MOCS1, MPEG1, MPL, MPND, MPZL2, MRGPRX1, MRO, MROH2A, MROH5, MRPL23, MRPL38, MRPS5, MS4A6A, MSH2, MSH3, MST1, MTA3, MTCL1, MTERF4, MTFR2, MTHFD1L, MTMR10, MTNR1A, MTSS1, MUC12, MUC16, MUC19, MUC2, MUC20, MUC3A, MUC4, MUC5B, MUC6, MYBBP1A, MYH10, MYH6, MYH8, MYL6B, MYO10, MYO15A, MYO16, MYO18B, MYO1F, MYO1G, MYO5A, MYO7B, MYO9A, MYOF, MYOM2, MYOM3, MYPOP, NAA60, NACA, NACAD, NACC1, NADK, NAGA, NALF1, NAPB, NBPF1, NBPF3, NBPF6, NCBP1, NCF1, NCF2, NCOA3, NCOR1, NCOR2, NDRG2, NDST3, NDUFS1, NEB, NECTIN1, NEK10, NEK3, NEK9, NEMF, NES, NFATC1, NFATC4, NFE2L1, NFE2L3, NFXL1, NHERF4, NHS, NIPSNAP3A, NIT1, NKAIN3, NKAIN4, NKPD1, NLN, NLRC5, NLRP1, NLRP11, NLRP7, NLRX1, NMB, NME4, NNT, NOC4L, NOMO1, NOTCH1, NOX1, NPHP3, NPHS1, NPIPA7, NPIPB11, NPIPB15, NPIPB4, NPY4R, NR0B1, NR1D1, NRAP, NRDC, NRG2, NRIP1, NRN1L, NSMAF, NSMCE1, NSUN6, NT5C1A, NTHL1, NUB1, NUBP2, NUCB1, NUDT16, NUMA1, NUP153, NUP210L, NUP214, NUTM2A, NUTM2B, NUTM2F, NUTM2G, NWD2, NYAP1, OASL, OBP2A, OBSCN, OCA2, ODAD1, ODR4, OGDHL, OGFOD3, OPCML, OPN1SW, OR10G4, OR10H5, OR10Q1, OR10W1, OR11G2, OR11H1, OR11H12, OR13D1, OR13H1, OR1L6, OR2A2, OR2L13, OR2L2, OR2M5, OR2T12, OR2T27, OR2T29, OR2T3, OR2T33, OR2T34, OR2T35, OR2T4, OR2T5, OR2T6, OR2T8, OR4C3, OR4C46, OR4D1, OR4D5, OR4F17, OR4L1, OR4M1, OR4M2B, OR4N2, OR51A2, OR51E1, OR51E2, OR51G2, OR52E8, OR52N4, OR5B12, OR6M1, OR6S1, OR8B12, OR8B8, OR8U1, OR9G1, OR9Q1, ORM2, OSBPL1A, OSBPL5, OTOA, OTOF, OVGP1, OVOL3, OXCT2, P2RX2, P3H2, PABPC1, PABPC3, PACSIN1, PADI2, PAEP, PALS1, PAPPA2, PARD3, PARN, PARP3, PARP4, PARVG, PASK, PBX3, PCDH11Y, PCDH12, PCDH19, PCDH7, PCDHA10, PCDHA12, PCDHA2, PCDHA3, PCDHA7, PCDHAC1, PCDHB10, PCDHB12, PCDHB2, PCDHB3, PCDHB4, PCDHB9, PCDHGA11, PCDHGB1, PCDHGB6, PCDHGB7, PCMTD2, PCNT, PCSK6, PCYT1A, PDC, PDCD6IP, PDCL3, PDE4DIP, PDE6B, PDHA2, PDILT, PDK1, PDLIM4, PDPR, PDZK1, PER2, PER3, PERM1, PGLYRP1, PGLYRP4, PGPEP1, PHF12, PHF3, PHKG1, PHLDB1, PHLPP1, PHRF1, PI15, PI16, PIAS3, PIEZO1, PIGZ, PITPNM3, PIWIL2, PJA2, PKD1, PKD1L1, PKHD1, PLA2G4C, PLA2G4E, PLA2G4F, PLA2G7, PLB1, PLBD1, PLCG2, PLCH2, PLD3, PLEC, PLEKHA4, PLEKHF2, PLEKHG5, PLEKHG6, PLEKHM3, PLET1, PLG, PLIN4, PLK3, PLXNB1, PMFBP1, PMPCA, PMS2, PNMA8A, PODN, PODXL, POLD1, POLE, POLG, POLG2, POLM, POLR3A, POLRMT, POM121, POR, POTEB, POTEC, POTEF, POTEH, POTEJ, POTEM, POU3F2, POU4F1, POU4F2, PPARGC1A, PPARGC1B, PPEF2, PPL, PPM1G, PPP1R26, PPP1R3A, PPP1R3G, PPP1R9A, PPP2R3A, PRAM1, PRAMEF1, PRAMEF4, PRAMEF6, PRB1, PRB4, PRCP, PRDM1, PRDM16, PRDM2, PRDX2, PRDX5, PRG4, PRICKLE3, PRIM2, PRKDC, PRKG1, PRMT7, PROSER1, PRP4K, PRSS21, PRSS3, PRSS55, PRUNE2, PSG9, PSMB10, PSMB11, PSMD9, PSPH, PSTPIP1, PTF1A, PTGDR, PTMA, PTP4A3, PTPRF, PTPRO, PTPRS, PTX3, PVR, QRICH2, QTGAL, RAB38, RAB3GAP1, RABEP2, RAD9A, RALGAPA2, RALY, RAPGEF4, RAPH1, RASSF8, RBBP6, RBM15, RBMXL1, RC3H2, RECQL4, REG3A, REM1, REM2, RESF1, RETSAT, REXO1, RGPD1, RGPD2, RGPD3, RGPD4, RGS12, RGSL1, RHCG, RHPN1, RIC1, RICTOR, RIMS1, RIN3, RIPK2, RLF, RNF123, RNF150, RNF17, RNF180, RNF187, RNF212, RNF213, RNFT1, RNFT2, ROBO1, ROBO3, ROGDI, ROPN1B, RP1L1, RPL23A, RPL8, RPS24, RREB1, RRP36, RSF1, RSPH10B2, RTN1, RUBCNL, RUSC1, RUSC2, RUSF1, RWDD3, RWDD4, RYR1, RYR2, S100PBP, S1PR4, SAA1, SAGE1, SALL4, SAMD15, SAMD9, SAMSN1, SARM1, SATB1, SAXO1, SAXO2, SBNO2, SCAF1, SCAMP5, SCARF2, SCGB2A2, SCMH1, SCML4, SCN10A, SCN7A, SCRIB, SCUBE2, SDHA, SDHB, SEC24D, SECISBP2L, SELENOH, SELENOO, SEMA4G, SEMA6A, SEPTIN3, SEPTIN9, SERINC3, SERPINB13, SERPINB7, SETD3, SETX, SFMBT1, SFPQ, SFXN1, SGO1, SGO2, SGSM1, SGSM2, SH3D19, SH3TC1, SHARPIN, SHC2, SHC4, SHLD2, SHOC1, SHROOM1, SHROOM4, SIGLEC1, SIGLEC10, SIGLEC11, SIGLEC6, SIK2, SIPA1, SIRPG, SKA3, SKIC3, SLA2, SLAIN1, SLAMF8, SLC10A4, SLC12A7, SLC12A9, SLC14A2, SLC16A10, SLC16A13, SLC16A6, SLC17A5, SLC1A7, SLC22A13, SLC22A15, SLC22A31, SLC24A1, SLC29A3, SLC2A13, SLC2A4, SLC30A8, SLC35E2B, SLC35F2, SLC35G5, SLC36A2, SLC36A4, SLC38A6, SLC39A2, SLC39A8, SLC3A2, SLC43A1, SLC4A1, SLC4A3, SLC4A5, SLC5A2, SLC66A2, SLC6A13, SLC7A4, SLC9A3, SLC9A6, SLC9B1, SLC9C1, SLFN11, SLFN13, SLIT1, SLIT3, SLU7, SMAGP, SMARCA4, SMCR8, SMG1, SMG7, SMG9, SMIM13, SMPDL3B, SMYD3, SNAPC4, SNTN, SNW1, SNX13, SNX25, SOBP, SOX13, SOX8, SP110, SPAG17, SPAG5, SPAG6, SPANXD, SPATA20, SPATA22, SPATA31C2, SPATA31D1, SPATA31F1, SPATS2, SPC24, SPDYE5, SPEF2, SPEM2, SPHKAP, SPN, SPNS3, SPOCD1, SPPL2A, SPPL2B, SPRTN, SPTA1, SPTB, SPTBN5, SRPX, SRRM2, SRRM3, SRSF12, SSBP1, SSBP4, SSC4D, SSH2, SSTR1, STAC2, STEAP1B, STRBP, STRC, STYK1, SUCO, SUGCT, SUN1, SUPT20H, SUSD2, SVIL, SYAP1, SYBU, SYCP2L, SYK, SYN2, SYNE1, SYNE3, SYNPO, SYTL1, SYTL3, SZT2, TAAR9, TACC2, TACC3, TAF4B, TANGO6, TAOK2, TARS1, TAS1R1, TAS1R3, TAS2R19, TAS2R20, TAS2R30, TAS2R31, TAS2R43, TAS2R46, TAS2R7, TBC1D1, TBC1D16, TBC1D2, TBC1D28, TBC1D9, TBP, TBXAS1, TCAF2, TCEAL4, TCFL5, TCHH, TCIRG1, TCN1, TCN2, TCP11, TEKT1, TELO2, TESMIN, TESPA1, TET3, TEX15, TFEB, TFR2, TGFBI, TGM6, THAP4, THBS1, THNSL2, THOC2, THRAP3, THSD7B, TIAM1, TICRR, TIMELESS, TIMM44, TIMMDC1, TJP1, TLR1, TLR6, TM9SF4, TMC2, TMC3, TMED1, TMEFF1, TMEM109, TMEM120A, TMEM121B, TMEM130, TMEM132C, TMEM178A, TMEM270, TMEM278, TMEM43, TMEM45B, TMEM47, TMEM52B, TMEM63A, TMEM74, TMEM80, TMIE, TMT1A, TMTC3, TMUB2, TNFRSF1B, TNFSF13B, TNK2, TNNI3K, TNRC18, TNS2, TOGARAM1, TOP2B, TOR1AIP1, TOR1AIP2, TPBGL, TPRN, TPSAB1, TPSB2, TPSD1, TPTE2, TRAT1, TRDN, TRIB3, TRIM50, TRIM51, TRIM56, TRIM64B, TRIM65, TRIM66, TRIML1, TRIOBP, TRIP11, TRIP6, TRMT2A, TRMT5, TRPM4, TRPS1, TSEN54, TSGA10IP, TSHZ2, TSPEAR, TSPYL4, TSR1, TTBK2, TTC14, TTC5, TTC6, TTC7A, TTK, TTLL10, TTN, TUB, TUBA3D, TUBA3E, TUBAL3, TULP4, TYR, UBA1, UBA5, UBAP2L, UBQLN3, UBXN11, UCHL1, UCKL1, ULK2, UMODL1, UNC13B, UNC45B, UNC80, UNK, URB1, URB2, URI1, USE1, USF1, USP1, USP13, USP17L15, USP17L18, USP17L7, USP32, USP36, USP40, USP42, USP50, USP6, USP9X, UTP14C, UVSSA, VCAN, VCX3B, VILL, VIM, VIPR1, VPS11, VPS13A, VPS54, VRK2, VSIG10, VSIG4, VWA3B, VWA5B1, VWF, WAC, WAS, WBP11, WDFY3, WDR27, WDR87, WDR90, WDR97, WFDC11, WFS1, WHRN, WWC1, XIRP1, XPO5, XRRA1, YBEY, YEATS2, YJU2B, YY1AP1, ZBBX, ZBTB11, ZBTB18, ZBTB32, ZBTB4, ZC2HC1C, ZC3H11D, ZC3H18, ZC3H4, ZCCHC4, ZDBF2, ZDHHC11, ZFHX2, ZFHX4, ZFP36L2, ZFPM2, ZFR2, ZIM2, ZKSCAN2, ZMYM5, ZNF107, ZNF124, ZNF155, ZNF17, ZNF208, ZNF215, ZNF222, ZNF226, ZNF233, ZNF239, ZNF268, ZNF280C, ZNF282, ZNF292, ZNF302, ZNF318, ZNF333, ZNF334, ZNF335, ZNF33A, ZNF346, ZNF35, ZNF37A, ZNF382, ZNF408, ZNF415, ZNF420, ZNF443, ZNF45, ZNF469, ZNF497, ZNF511, ZNF518B, ZNF530, ZNF544, ZNF559, ZNF561, ZNF565, ZNF574, ZNF579, ZNF587, ZNF596, ZNF598, ZNF616, ZNF618, ZNF638, ZNF641, ZNF676, ZNF705G, ZNF717, ZNF761, ZNF814, ZNF816, ZNF83, ZNF880, ZNFX1, ZSCAN10, ZSCAN16, ZSCAN29, ZSWIM2, ZSWIM5, ZWINT, ZXDA, ZZEF1
